Paper: PMC10302540 (part 18 of 19)
Gene lists read by software from the paper's tables and supplementary files (Rummagene). Names were converted to human gene symbols, whatever the organism studied; row order is not kept.

Column: mmc3.xlsx-G3_Positive-Names_of_the_transcripts_with_Gi3_0_015
Caption: Table S3
Genes (590): ABCC3, ABI3, ACAP1, ACKR1, ACSL5, ACTL10, ADAM8, ADAMDEC1, ADAP1, ADGRF1, ADGRG5, ADIRF, AIF1, AIFM3, AIM2, ALOX5AP, ALPP, ALS2CL, ANKK1, ANKRD22, ANXA8, ANXA8L1, AOAH, AP1M2, APOBEC3H, APOBR, APOC1, APOC2, APOE, APOL1, ARHGAP15, ARHGAP45, ARHGAP9, ARL14, ASGR2, B3GNT3, BATF, BATF2, BCAS1, BCL2A1, BCL2L14, BICDL2, BIK, BIRC7, BLK, BLNK, BST2, BTBD16, C19orf33, C19orf38, C1QA, C1QB, C1QC, C1orf116, C1orf162, C2, C3, C5orf46, CALHM6, CAPG, CAPN8, CAPNS2, CAPS, CARD11, CARD16, CARD9, CATSPER1, CBLC, CCDC88B, CCL11, CCL13, CCL17, CCL18, CCL19, CCL21, CCL22, CCL3, CCL3L1, CCL4, CCL4L2, CCL5, CCR2, CCR5, CCR7, CCRL2, CD14, CD19, CD1A, CD2, CD247, CD27, CD300LF, CD37, CD3D, CD3E, CD48, CD5, CD52, CD6, CD7, CD72, CD74, CD79A, CD79B, CD8A, CDC42EP5, CEACAM4, CFB, CGB7, CHI3L1, CHI3L2, CIITA, CIMAP1B, CITED4, CLDN4, CLDN9, CLEC10A, CLEC11A, CLEC4A, CLEC4E, CLEC5A, CLIC3, CLMB, CNGB1, COL10A1, COL11A1, COL17A1, COMP, COMTD1, CORO1A, COXFA4L3, CPXM1, CPZ, CRACR2B, CRCT1, CRIP1, CRTAM, CRYBG2, CSF2RA, CST1, CST4, CST6, CST7, CTLA4, CTSE, CTSH, CTSW, CXCL10, CXCL11, CXCL13, CXCL17, CXCL9, CXCR3, CXCR5, CXCR6, CYBA, CYP11A1, CYP24A1, CYP4B1, CYP4F22, CYSRT1, CYTH4, CYTIP, DCANP1, DEFB1, DEGS2, DEPP1, DERL3, DHRS2, DNAJB13, DOK2, DOK7, DPEP1, DPEP2, DPT, DUOXA2, DUSP9, EBI3, ELF3, ELMO3, EPN3, EPS8L1, EPS8L3, ERN2, ERP27, ETV7, EVA1B, EXOC3L4, FABP6, FAM25A, FAM3B, FBP1, FBXO2, FCER1G, FCGR1A, FCGR2B, FCHO1, FCN1, FCRL5, FERMT3, FGD2, FGD3, FPR1, FUT3, FUT6, FUT7, FXYD3, FXYD4, GATA3, GBP5, GDF15, GDPD3, GGT5, GGT6, GIMAP1, GJB3, GJB4, GJB5, GMFG, GNGT2, GNLY, GOLT1A, GPR132, GPR15LG, GPR39, GPR78, GPR84, GPR87, GPSM3, GPX2, GREM1, GSDMB, GZMA, GZMB, GZMH, GZMK, GZMM, HAGHL, HAMP, HAVCR2, HCST, HES4, HK3, HLA-DMA, HLA-DPA1, HLA-DPB1, HLA-DQA1, HLA-DQA2, HLA-DQB1, HLA-DQB2, HLA-DRA, HLA-DRB1, HLA-DRB5, HLA-F, HMGCS2, HNF1B, HS3ST6, HSD17B2, HSH2D, HTRA3, ICOS, IDO1, IFI30, IFITM1, IFNG, IGF2, IL12RB1, IL18, IL18RAP, IL1A, IL21R, IL2RG, IL32, IL4I1, IL9R, INKA1, IRAG2, IRF4, ISG15, ISG20, ISLR, ITGAL, ITGAX, ITGB2, ITGB6, ITGB7, IVL, JAK3, JAKMIP1, JAML, JCHAIN, JSRP1, KCNJ15, KCNN4, KISS1, KLHDC7A, KLHDC7B, KLRB1, KLRC1, KLRC2, KLRK1, KRT13, KRT14, KRT16, KRT17, KRT18, KRT19, KRT23, KRT7, KRT8, KRT86, KRTAP5-9, LAD1, LAG3, LAIR1, LAMB3, LAPTM5, LAT2, LCK, LCN2, LDLRAD2, LGALS2, LGALS9, LGALS9C, LILRA4, LILRA5, LILRB2, LILRB3, LILRB4, LIME1, LRMDA, LRRC15, LSP1, LST1, LTA, LTB, LTC4S, LTF, LY6D, LY6K, LY86, LY9, LY96, LYPD6B, MAB21L4, MAGIX, MAL, MAP4K1, MARCO, MATK, MDFI, MEF2B, MEI1, METRN, MFRP, MILR1, MISP, MLPH, MMP1, MMP11, MMP13, MMP28, MMP7, MMP9, MROH6, MS4A1, MSLN, MST1R, MUC16, MUC2, MUC20, MYEOV, MYO1F, MYO1G, NCCRP1, NCF1, NCF4, NCR3, NICOL1, NKG7, NLRP7, NNMT, NTF4, NUGGC, OASL, OLR1, OSCAR, P2RY2, P2RY6, PADI1, PADI3, PALM3, PARVG, PAX8, PDCD1, PDE6G, PDZK1IP1, PERM1, PHLDA2, PIGR, PKP3, PLA2G2D, PLA2G2F, PLAAT2, PLAAT4, PLAC8, PLCH2, PLD4, PLEKHN1, PLPP4, PNOC, PODNL1, POU2AF1, PPM1N, PRAM1, PRF1, PROM2, PRRG2, PRSS22, PRSS8, PSCA, PSMB10, PSMB9, PSTPIP1, PTGDS, PTGES, PTK6, PTPN7, PTPRCAP, PVALB, PYCARD, PYHIN1, RAB17, RAB25, RAC2, RAET1G, RAMP1, RARRES2, RASAL3, RASSF7, RBBP8NL, REEP6, RGL3, RHBG, RHEX, RHOH, RHOV, RHPN1, RIN1, RNASE2, RNASE6, RRAD, RTP4, S100A2, S100A3, S100A4, S100A5, S100A6, S100A8, S100A9, S100P, S1PR4, S1PR5, SAA1, SAA2, SACK1A, SASH3, SCML4, SCT, SDCBP2, SELPLG, SERINC2, SERPINA1, SFN, SFRP4, SH2D1A, SH2D3A, SHC3, SIGLEC10, SIGLEC12, SIGLEC5, SIGLEC9, SIRPG, SIT1, SLA2, SLAMF1, SLAMF6, SLAMF7, SLAMF8, SLC11A1, SLC15A3, SLC1A6, SLC38A5, SLC49A3, SLC4A11, SNAI3, SNCG, SP140, SPAG4, SPDEF, SPI1, SPINK1, SPMIP8, SPNS3, SPOCD1, SPOCK2, SRPX2, STAC3, STAP2, STAT4, STRA6, SYCE1L, SYNC, SYNE4, SYT12, SYT8, SYTL1, TACSTD2, TBC1D10C, TBX21, TBXAS1, TCL1A, TESC, TFF1, TH, TIFAB, TIMP1, TINAGL1, TIPE2, TJP3, TMC8, TMEM119, TMEM125, TMEM139, TMEM156, TMEM176A, TMEM184A, TMEM40, TMIGD2, TMPRSS2, TMPRSS4, TNFRSF13B, TNFRSF17, TNFRSF18, TNFRSF4, TNFSF12-TNFSF13, TNNC1, TNNI2, TNS4, TPSAB1, TPSB2, TRAF3IP3, TREM2, TRIM29, TRIM31, TRPV6, TSPAN1, TYMP, TYROBP, UBASH3A, UBD, UCN2, UGT1A6, UGT1A9, UGT2B7, UNC13D, UPK1A, UPK1B, UPK2, UPK3A, UPK3B, VAMP5, VAV1, VENTX, VGLL1, VMO1, VSIG2, WAS, WDR86, WNT10A, WNT2, WNT6, WNT7A, WNT7B, ZAP70, ZBED2, ZBP1, ZG16B, ZNF488, ZNF683

Column: mmc3.xlsx-G4_Negative-Names_of_the_transcripts_with_Gi4_-0_02
Caption: Table S3
Genes (95): AMH, APOC1, ASPNAT, ASRGL1, AURKB, B4GALNT4, BIRC5, CARMIL2, CBS, CDC20, CDC25C, CDCA5, CDKN2A, CENPA, CGREF1, CLDN3, CLGN, COCH, COL26A1, CRABP1, CSAG1, CTXN1, DLL3, DPF1, DUSP15, E2F1, ECEL1, ENHO, FAM171A2, FBN2, FREM2, FSD1, GABBR2, GAL, GPC2, HES6, HPN, IGDCC3, IGF2BP1, KIF18B, KIF1A, LHX2, LTK, MAGEA3, MAGEA6, MELK, MESP1, MSI1, MYBL2, MYCN, MYEF2, NUF2, PCSK1N, PDIA2, PDX1, PIMREG, PLEKHG4B, PNMT, POU4F1, PRAME, PRAP1, PRTG, PYCR1, RAC3, RASL10B, RDM1, RECQL4, RIMS4, RLN2, RNF157, RNFT2, RSPO4, SBK1, SHD, SLC10A4, SLC29A4, SLC30A2, SLC7A10, SMC1B, STAG3, TEDC2, TERT, TLCD3B, TMEM52, TMSB15A, TROAP, TUBB2B, TUBB3, UBE2C, UCHL1, VGF, VSTM2L, YBX2, ZMYND10, ZNF695

Column: mmc3.xlsx-G4_Positive-Names_of_the_transcripts_with_Gi4_0_02
Caption: Table S3
Genes (300): A2ML1, AADAC, ABCA10, ABCA12, ABO, ABTB3, ACE2, ADAM28, ADAMTS15, ADGRF1, ADGRF4, ADRB2, AGR2, AHNAK2, AIM2, AKR1B10, AKR1C1, AKR1C2, ALDH1A3, ALDH1L1, ALDH3A1, ALDH3B2, ANXA10, ANXA8, ANXA8L1, AQP3, ARHGEF4, ARL14, ASPG, ATP10B, ATP2C2, BAALC, BCAS1, BMP7, BNC1, BPIFB1, BTBD16, C1orf116, CA12, CALML3, CAPN13, CAPN14, CAPN8, CAPNS2, CASP14, CASQ2, CD1A, CD1C, CD207, CDH26, CEACAM5, CEACAM6, CEACAM7, CELSR1, CERS3, CES1, CFH, CHP2, CLCA2, CLCA4, CLDN1, CNTN1, COBLL1, COL17A1, COL4A6, CP, CPA6, CRISP3, CRTAC1, CSTA, CTSE, CXCL17, CXCL8, CXCR2, CYP24A1, CYP27C1, CYP3A5, CYP4B1, CYP4F11, CYP4F12, CYP4F3, CYP4X1, DAPL1, DEFB1, DENND2C, DES, DHRS9, DPYD, DQX1, DSC3, DSG3, DUOX1, DUOX2, DUOXA1, DUOXA2, EDAR, EHF, ENTPD3, EPHX3, ERN2, FABP4, FAM110C, FAM3D, FAT2, FCER1A, FGFBP1, FGFR3, FOS, FOSB, FOXN1, FRMD6, FUT3, FXYD3, FZD10, GABRE, GABRP, GALNT5, GBP6, GCNT3, GDPD2, GGT6, GJB2, GJB3, GJB4, GJB5, GJB6, GPR157, GPR15LG, GPR87, GPX2, GSDMC, HAS3, HCAR2, HCAR3, HES2, HPGD, HR, HSD17B2, HSPB8, HTR7, IL1RN, IL33, IL6ST, IRF6, IRS1, ITGA8, ITGB6, IVL, KCND3, KLK10, KLK11, KRT1, KRT13, KRT14, KRT15, KRT16, KRT17, KRT23, KRT4, KRT5, KRT6A, KRT6B, KRT6C, LAMA3, LAMB3, LCN2, LGALS4, LGALS7, LIPH, LPAR1, LPAR3, LRATD1, LY6D, LYNX1, LYPD3, MAB21L3, MAB21L4, MALL, MAOA, MAST4, MCC, MMP10, MMP13, MMP28, MPZL2, MST1R, MUC2, MUC4, MYEOV, MYH11, MYO3B, MYOCD, NCKAP5, NIPAL2, NIPAL4, NNAT, NRG4, NSG1, NTF4, OLFM4, P2RY1, PADI1, PADI3, PCDH7, PCP4L1, PGAP4, PGLYRP3, PI3, PIGR, PKP1, PLA2G10, PLA2G4A, PLA2G4F, PLCH2, POU3F1, PROM2, PRSS12, PTGS2, PTHLH, PTK6, PTPN13, PTPRH, PTPRQ, PTPRZ1, RAB27B, RAET1E, RAET1G, RAPGEFL1, RASEF, RASSF6, RHCG, RNF39, S100A14, S100A2, S100A8, S100P, SACK1A, SACK1B, SACK1C, SACK1E, SCEL, SDCBP2, SDR16C5, SEMA4B, SERINC5, SERPINB13, SERPINB2, SERPINB3, SERPINB4, SERPINB5, SH3RF2, SHH, SLC22A3, SLC2A9, SLC44A4, SLC6A14, SLITRK6, SLPI, SOX15, SOX21, SOX7, SPDEF, SPINK5, SPRR1A, SPRR1B, SPRR2A, SPRR3, ST6GALNAC1, SYNPO2, SYT8, TCN1, TFF1, TGM5, THBD, TLR3, TMEM40, TMPRSS4, TNNT3, TNS4, TP63, TRIM29, TRIM31, TSPAN1, TTC22, UGT1A1, UGT1A10, UGT1A6, UGT1A8, UGT1A9, UPK1B, VAV3, VILL, VSNL1, WFDC5, WNT10A, WNT7A, WNT7B, XDH, ZG16B, ZNF750

Column: mmc8.xlsx-G1_Negative-Names_of_the_transcripts_with_Gi1_-0_02
Caption: Table S8
Genes (92): ACSM1, ADCY2, AHNAK2, ALOX15B, APOC1, ASPHD1, ATP8B3, BRSK1, C19orf33, C6, CCL18, CDHR1, CDHR2, CHIT1, CHRNA1, CIMAP1B, CLDN3, CLIC6, CNTN6, COL23A1, CORO6, CPNE7, CXCL5, CXCL6, DNAJB13, DNM1, DOC2A, DRC7, EREG, FHL1, GALNT5, GRM5, HAMP, HGFAC, HHLA2, HPCA, IFNE, IGFBP6, IL12RB2, IRX3, IRX5, KCNH8, KCNJ4, KCNS1, KCNT2, LBX2, LCN2, LRRC36, LRRN4, LYG1, MAPK15, MSLN, MTCL3, MUC12, PAQR9, PGGHG, PLEKHN1, PLPPR5, PRAME, PSORS1C1, QRFPR, RASGEF1C, RBP4, RELN, RHEX, RIMS2, SCEL, SCGN, SLC34A2, SLC6A20, SOSTDC1, SPAG6, SPHK1, SPON2, ST6GALNAC5, SYCE1L, SYT12, TFPI2, TMEM163, TMPRSS6, TNFAIP6, TNFSF12-TNFSF13, TNNI3, TPK1, TREM2, TUBB3, UPK1B, VSTM2A, VSTM2L, WFDC12, WFDC5, ZMYND10

Column: mmc8.xlsx-G1_Positive-Names_of_the_transcripts_with_Gi1_0_02
Caption: Table S8
Genes (378): ABCA4, ACAN, ACP3, ACTC1, ACTG2, ADAM22, ADAM23, ADAMTSL1, ADCY1, ADGRF5, ADGRL3, ADGRV1, ADH1B, ADH1C, AFAP1L2, ALB, ALDOB, AMPH, ANGPT1, ANGPTL3, ANK2, AOC3, APCDD1L, APLNR, AQP6, ARG2, ASPNAT, ATP1B2, ATP6V0A4, ATP6V0D2, ATP6V1B1, AVPR1A, AVPR2, B4GALNT3, BDKRB2, BMPR1B, C16orf89, C1QTNF7, C7, CA4, CA8, CACNA1C, CACNA1H, CACNA2D1, CALB1, CALHM5, CALML3, CASQ2, CASR, CCBE1, CCL19, CCL21, CDC50B, CDH11, CDH13, CDH3, CEL, CGNL1, CHRDL1, CHRM3, CKMT2, CLDN11, CLDN16, CLDN19, CLIC5, CNN1, CNTN1, COL14A1, COL4A6, COL6A3, COMP, CPXM2, CR2, CRB2, CREB3L1, CRHBP, CRYAA, DAAM2, DACH1, DCN, DDN, DDR2, DES, DGKI, DNER, DOC2B, DPP6, DPT, DUSP26, DUSP9, DYNC1I1, EBF1, ECRG4, EDNRA, EFEMP1, EFS, EGF, EHF, ELF5, ELMOD1, EMCN, ENTPD3, EPB41L4B, EPHA3, EPHB3, EPN3, ERBB4, ESRRB, EXOC3L2, EYA4, F11, FABP4, FAM151A, FAM171B, FAM3B, FCN3, FER1L6, FGF1, FHL5, FLRT1, FLRT2, FMN2, FOLH1, FOLR3, FOXD1, FSTL4, FXYD1, FYB2, G6PC1, GABRB2, GABRB3, GAD1, GALNT17, GATA3, GCGR, GCOM1, GGT6, GJA5, GNA14, GPC3, GRAMD1B, GREM1, GRHL2, GRIK5, GRM1, GSTA1, GSTA2, HECW2, HEPH, HMCN1, HMGCS2, HOXD10, HOXD11, HOXD3, HPCAL4, HPD, HPGD, HS3ST3B1, HS6ST2, HS6ST3, HSD11B2, HSPB7, IGF2, IGFBP5, IL6ST, IP6K3, IRAG1, IRX2, ITGA11, ITGA8, ITGA9, KCNE1, KCNJ1, KCNJ10, KCNN3, KDR, KIF26A, KLK1, L1CAM, LDLR, LGI2, LMO3, LMOD1, LONRF2, LRRC10B, LRRC2, LRRN2, LTBP1, LUM, LYPD6, LYPD6B, MAB21L4, MAN1C1, MAP6, MAT1A, MCCD1, MECOM, MGAM, MGAT3, MGAT5, MPPED2, MRGPRF, MT1G, MT1H, MTTP, MYH11, MYO3B, MYOCD, NCCRP1, NDNF, NECTIN4, NEGR1, NEXMIF, NFASC, NHLRC4, NIPAL1, NKD1, NOTCH3, NR0B2, NR2F1, NR4A1, NR4A3, NRK, NTRK2, OGN, OLIG1, OMD, OPCML, PAH, PARM1, PCDH1, PCDH17, PCDH18, PCDH7, PCDH9, PDE10A, PDE1A, PDE1C, PDE2A, PDE3A, PDGFRA, PDZD2, PGR, PI16, PLA2G4F, PLCG2, PLCXD3, PLN, PODXL, PPP1R1B, PPP2R2B, PRDM16, PREX2, PRIMA1, PRKG1, PRLR, PROM2, PROX1, PROZ, PRRX1, PRSS35, PTGDS, PTGER1, PTGER3, PTPRB, PVALB, PXDNL, RAB25, RAET1E, RANBP3L, RAPGEF4, RASD1, RASGRF2, RASL11B, RASSF9, REN, RERGL, RGS6, RGS7BP, RHBG, RHCG, RNF150, RNF152, ROR2, RSPO3, RUNX1T1, SAMD5, SCN9A, SCNN1B, SCTR, SCUBE1, SCUBE3, SELE, SEMA3G, SERINC5, SERPINA5, SFRP1, SHISA3, SLC12A1, SLC12A3, SLC13A3, SLC14A1, SLC22A6, SLC22A8, SLC26A7, SLC34A1, SLC36A2, SLC38A3, SLC43A1, SLC4A1, SLC4A9, SLC52A3, SLC5A12, SLC6A17, SLC7A2, SLC7A8, SLC9A2, SLC9A3, SLIT3, SORCS2, SOX5, SRPX, SSTR2, ST6GALNAC3, STAC2, STAP1, STC1, STOX1, STRA6, STUM, SUCNR1, SUSD5, SVEP1, SYNPO2, SYT1, SYT7, SYTL5, TBX2, TBX3, TCEAL2, TCF21, TEK, TENM2, TFAP2A, THSD7B, THY1, TIMP3, TMEM213, TMEM45B, TMEM52B, TMEM72, TMPRSS2, TMPRSS4, TMTC1, TNNT2, TRPC6, TRPM6, TRPV6, TSPAN2, TSPAN5, TSPAN7, TSPAN8, UBE2QL1, UGT1A9, UGT3A1, UGT3A2, UHMK1, UMOD, VAT1L, VGLL3, WNK3, WNK4, WSCD2, WT1, XK, XPNPEP2, ZNF366, ZNF521

Column: mmc8.xlsx-G2_Negative-Names_of_the_transcripts_with_Gi2_-0_02
Caption: Table S8
Genes (281): A1CF, ABAT, ABCB5, ABCC2, ABCC6, ACE2, ACMSD, ACOT4, ACP5, ACSF2, ACSM2A, ACSM2B, ACY3, ADH6, AGMAT, AGT, AGXT, AGXT2, AKR1B10, AKR7A3, ALDH1B1, ALDH1L1, ALDH3A1, ALDH4A1, ALDH8A1, ALDOB, ALPI, AMBP, AMDHD1, AMN, ANGPTL3, ANKS4B, ANPEP, AOX1, APOC1, APOC2, APOE, APOH, AQP1, AQP7, ARSF, ASIP, ASPA, ASPDH, ASS1, AZGP1, BBOX1, BHMT, BHMT2, C2, CAPN3, CCL15, CCL18, CD5L, CDHR2, CDHR5, CES1, CETP, CGREF1, CHIT1, CHST13, CLDN10, CLRN3, CLTRN, CMBL, CNNM1, COCH, COX6A2, CPN2, CREB3L3, CRYAB, CRYM, CSDC2, CUBN, CXCL14, CYP17A1, CYP3A7, CYP4A11, CYP4F12, CYP4F3, DAO, DDC, DHDH, DIO1, DMGDH, DNAJC12, DPEP1, DPYS, EHHADH, ELMOD1, ENPEP, ENPP1, ENPP6, ENPP7, ERICH4, ETNPPL, EYA2, F12, FABP3, FADS6, FAM124A, FAM151A, FCAMR, FMO1, FTCD, FTL, FUT6, G6PC1, GATM, GBA3, GDA, GIPC2, GLIS1, GLTPD2, GLYAT, GLYATL1, GPD1, GPNMB, GPR143, GPT, GPX3, GREB1, GSTA1, GSTA2, HAO2, HAVCR2, HECW1, HHLA2, HMOX1, HNF1A, HNF4A, HPD, HPN, HS3ST2, HSD17B14, IGFN1, IHH, IL32, INHBE, IP6K3, IQGAP2, ITGAD, IYD, KCNH6, KHK, KLF15, KLHL4, LDHD, LGALS2, LIME1, LRP2, MAB21L4, MAP1LC3C, MAPK12, MAPT, MARCO, MCCD1, MGAM, MGST1, MIOX, MME, MOGAT3, MRO, MSRA, MT1G, MUC13, MYL3, MYO7B, MYOM3, NAT8, NECAB2, NEFM, NHERF1, NKAIN4, NLRP6, NMRK2, NOX4, NPL, OGDHL, OIT3, OTOA, PAH, PCK1, PDZK1IP1, PIGR, PIPOX, PKD2L1, PKLR, PLA2G12B, PLAAT2, PLIN2, PNMA6A, PNPLA3, PPP1R14D, PRAP1, PRLR, PRODH2, PTH1R, QPRT, RBP5, RENBP, RGN, RNF152, RNF186, SDS, SERPINA6, SH2D6, SLC10A2, SLC13A1, SLC13A2, SLC13A3, SLC16A9, SLC17A1, SLC17A2, SLC17A3, SLC22A11, SLC22A12, SLC22A13, SLC22A2, SLC22A6, SLC22A7, SLC22A8, SLC23A1, SLC23A3, SLC26A1, SLC26A9, SLC28A1, SLC2A2, SLC2A5, SLC30A2, SLC34A1, SLC36A2, SLC38A3, SLC39A5, SLC47A1, SLC47A2, SLC4A4, SLC51B, SLC5A10, SLC5A11, SLC5A12, SLC5A8, SLC6A13, SLC6A19, SLC7A7, SLC7A9, SMIM24, SORD, STRIP2, TCN2, TEX11, TFEC, TG, TINAG, TM4SF5, TM6SF2, TMED6, TMEM150B, TMEM171, TMEM174, TMEM82, TMIGD1, TMT1B, TREH, TRIM15, TRIM63, TSKU, TUBAL3, UBD, UGT1A6, UGT1A9, UGT3A1, UGT3A2, UNC93A, UPB1, USH1C, USP2, VIL1, VNN1, XPNPEP2, XYLB

Column: mmc8.xlsx-G2_Positive-Names_of_the_transcripts_with_Gi2_0_02
Caption: Table S8
Genes (125): ABCA13, ADAMTS5, ADGRF1, ADGRF4, AGR2, APCDD1, ARL14, B3GALT5, B4GALNT2, BFSP1, BICDL2, BMP6, C8orf34, CABCOCO1, CBLN2, CDC50B, CDH22, CDH4, CLDN19, CLIC6, CNKSR1, CNR1, COL17A1, COL4A6, COL7A1, CPA3, CPNE4, CST6, CYP27C1, CYSLTR2, DLEC1, EFCAB13, EFNB3, EHF, EPS8L1, ERBB4, EREG, ETV4, FGF9, FGFBP1, FNDC11, FOXA3, GABBR1, GAL3ST3, GIPR, GJB3, GOLGA8A, GRHL2, GRHL3, GRIK5, HDC, HMGA2, HR, ID1, ITGB6, KCNH8, KCNK2, KCNMB2, KITLG, KRT15, KRT17, KRT19, KRTCAP3, LAMC2, LIPG, LIPH, LRRC4C, MFAP2, MS4A2, MST1R, MUC1, NALF1, NPNT, NTM, OLFM1, ONECUT2, PADI1, PKP3, PLAG1, PLEKHH2, PLEKHN1, POF1B, PROM2, PRSS22, PTPRU, PURG, RAB25, RYR3, SAMD11, SCN3A, SEMA3F, SFN, SGIP1, SLC16A5, SLC44A5, SLC4A11, SLPI, SPTSSB, ST6GAL2, STYK1, SUSD4, SYT8, TACSTD2, TCIM, TFAP2A, TFAP2C, TMEM130, TMPRSS3, TMPRSS4, TNNI3, TNNT1, TPSB2, TRIM29, TRNP1, TRPM8, TSLP, VCAN, VSTM2A, VWDE, WNT2, WNT7B, ZBED2, ZNF471, ZNF662, ZSCAN23

Column: mmc8.xlsx-G3_Negative-Names_of_the_transcripts_with_Gi3_-0_02
Caption: Table S8
Genes (271): ACAP1, ACTG2, ADAMDEC1, AGAP2, AIM2, AKR1B10, ALOX15B, APOC1, AQP9, ARHGAP9, ARL11, ATP1A3, AURKB, B4GALNT1, B4GALNT4, BATF, BCL2A1, BIRC5, BIRC7, BST2, BUB1, C1QA, C1QB, C1QC, C1S, C2, C3, C4BPA, CA9, CADM3, CALHM6, CAMP, CARMIL2, CBR3, CCL18, CCL19, CCL21, CCL5, CCN5, CCNB2, CCR7, CD2, CD247, CD27, CD300A, CD300LF, CD38, CD3D, CD3E, CD44, CD48, CD5, CD52, CD6, CD7, CD70, CD79A, CD8A, CD8B, CD96, CENPA, CHI3L2, COL17A1, COL1A1, COL22A1, COL5A1, COL5A3, COL6A3, COMP, CORO1A, COXFA4L2, CPA4, CREB3L1, CRTAM, CST7, CSTA, CTHRC1, CTLA4, CTSS, CTSW, CXCL10, CXCL13, CXCL9, CXCR3, CXCR6, CYRIA, DAPP1, DEF6, DHRS9, DNAJC5B, DOK2, DUSP4, EBI3, FABP5, FABP6, FAP, FCER1G, FCGR1A, FCGR3A, FCHO1, FCRL5, FCRLA, FN1, FPR3, FXYD5, GABRE, GBP5, GJB4, GNA15, GNLY, GOLGA7B, GPNMB, GPR15LG, GZMA, GZMB, GZMH, GZMK, GZMM, HAMP, HAPLN3, HCST, HJURP, HK3, HLA-DOB, HLA-DQB2, HP, HS3ST2, HTRA4, IGFN1, IL12RB1, IL15RA, IL1RN, IL20RB, IL21R, IL2RA, IL2RB, IL2RG, IL4I1, IL6, IRF4, ITGAD, ITGAX, JAKMIP1, JAML, JCHAIN, KCNK3, KCNN4, KLRK1, LAG3, LAIR1, LAMB3, LAMP3, LAPTM5, LCK, LGALS9, LGALS9C, LILRB2, LILRB3, LILRB4, LIMD2, LSP1, LST1, LTB, LTF, LY9, LY96, LYZ, MAP4K1, MARCO, MAT1A, MATK, MDFI, ME1, MILR1, MLPH, MMP1, MMP9, MYBL2, MYEOV, MYO1G, NCF1, NCF4, NETO2, NIPAL4, NKG7, NNMT, NPTX2, P4HA3, PADI1, PANX2, PCED1B, PDGFRL, PI3, PITX1, PLA2G2D, PLA2G7, PLEK, PLXNB3, POSTN, POU2AF1, PPP2R2C, PRRX1, PSTPIP1, PTGDS, PTTG1, PYCR1, PYHIN1, RASAL3, RASD2, RFLNA, RGS20, RHOH, RRM2, S100A8, S100A9, S1PR4, SAA1, SAA2, SASH3, SDS, SERPINA3, SFN, SFRP2, SH2D1A, SH2D2A, SIGLEC1, SIGLEC8, SIRPG, SIT1, SIX1, SLAMF6, SLAMF7, SLC37A2, SLC7A11, SP140, SPIB, SPOCD1, SRPX, SRPX2, ST8SIA4, TBC1D10C, TBXAS1, TCN1, TIGIT, TIPE2, TMEM92, TNFRSF18, TNFRSF4, TNFSF13B, TNNI2, TNNT1, TREM1, TREM2, TRIB3, TROAP, TRPM2, TRPV2, TYROBP, UBASH3A, UBD, UBE2C, UCP2, UGT1A6, VAV1, VNN1, VNN2, XCL2, XDH, ZAP70, ZBP1, ZNF683

Column: mmc8.xlsx-G3_Positive-Names_of_the_transcripts_with_Gi3_0_02
Caption: Table S8
Genes (169): A1CF, ABAT, ABCG8, ACSM2A, ACY3, ADAMTS16, AGXT, AKR7A3, ALB, ALDH6A1, ALDOB, AMN, ANKS4B, AOX1, AQP4, AR, ARPP21, ASPA, ASPDH, ASXL3, ATP6V0A4, AZGP1, B4GALNT2, BHMT, C6, CALB1, CAMK2B, CASR, CCN6, CDH9, CDHR2, CDHR5, CHD5, CHL1, CLCNKA, CLCNKB, CLDN19, CLTRN, COBL, COL19A1, CUBN, CWH43, CYP4A11, DACT2, DAO, DCAF12L1, DDC, DPEP1, EDAR, EMX1, ENPP7, EPHA7, ESRRG, ETNPPL, F11, FGF9, FMO1, FREM1, FREM2, FRMD3, FTCD, FUT6, G6PC1, GAL3ST3, GATM, GBA3, GGT6, GIPC2, GLYAT, GLYATL1, GPT, GRM5, HAO2, HNF4A, HSD11B2, IHH, IL33R, INSYN1, IYD, KCNH6, KCTD16, KL, KRT7, LHFPL3, LIX1, LRP2, LRRC19, MAL, MAPK4, MIOX, MOGAT3, MSLN, MYH8, MYL3, MYO7B, NEBL, NHERF4, NOL4, NPR3, NRK, OVOL1, PCDH10, PCK1, PCP4, PHYHIPL, PKHD1, PKLR, PLCL1, PLPPR1, PROC, PTH1R, PTPRD, RBP4, RELN, SCD5, SCEL, SEMA6D, SIM1, SKIDA1, SLC12A1, SLC13A1, SLC13A2, SLC16A12, SLC16A9, SLC22A11, SLC22A12, SLC22A2, SLC22A24, SLC22A7, SLC30A8, SLC39A5, SLC5A1, SLC5A8, SLC60A1, SLC6A13, SLC6A18, SLC6A19, SLC9A3, SLIT2, SMAD9, SMIM24, SORCS1, SOSTDC1, SOWAHA, SPON1, STK32B, SULT1C4, SYT10, SYT9, TM4SF5, TMEM174, TMEM213, TMEM252, TMEM72, TMEM82, TREH, TRHDE, TRIM10, TRIM15, TRPM3, TUB, UGT2A3, UMOD, UNC5D, UPK1B, UPP2, VIL1, VSNL1, ZNF385B

Column: mmc8.xlsx-G4_Negative-Names_of_the_transcripts_with_Gi4_-0_02
Caption: Table S8
Genes (247): ACP3, ACY3, ADAMTSL2, ADH1B, ADIRF, AGR2, AGXT, AKR7A3, ALB, ALDOB, APOD, AQP5, AQP6, ASCL2, ASPDH, ASPG, ATAD3C, ATP6V0A4, ATP6V0D2, ATP6V1B1, AVPR2, B4GALNT2, BICDL2, BIK, C16orf89, C2CD4B, C7, CABP1, CALB1, CALML3, CAPS, CASR, CBLC, CCL14, CCN6, CDA, CDC50B, CDHR5, CDKN1C, CEL, CFAP73, CHADL, CHODL, CLCNKA, CLCNKB, CLDN19, CLEC3B, CLIC6, CNKSR1, COL9A2, COX7A1, CPAMD8, CPN2, CRHBP, CRIP1, CRYAA, CST6, CXCL2, CYP4A11, DACT2, DDN, DDX25, DDX3Y, DEFB1, DES, DNASE1L3, DPEP1, DPT, DUSP15, DUSP9, EDN2, EGFL8, EIF1AY, EMILIN3, EPS8L1, ESRP1, ESRRB, EVPLL, F11, FAM151A, FAM180A, FAM3B, FBP1, FGF9, FOLR3, FOSB, FRMD1, FTCD, FUT3, FXYD1, G6PC1, GAL3ST3, GALNT9, GATA3, GCGR, GCM1, GGT6, GLOD5, GPRIN2, GPT, GRHL2, HAO2, HMGCS2, HSD11B2, IGSF9, IL20RA, INSYN1, ITLN1, KCNE1, KCNJ1, KCNJ10, KDM5D, KLK1, KRT7, KRTCAP3, LIME1, LTF, LTK, LYPD6B, MAB21L4, MAL, MAP1LC3A, MAPK15, MAPK4, MCCD1, MFSD6L, MIOX, MLXIPL, MRGPRF, MSLN, MT1E, MT1F, MT1G, MT1H, MT1M, MUC1, MUC6, MUSTN1, MYH8, MYL3, MYOZ1, NAT8, NHLRC4, NLRP2, NPFF, NTNG1, OVOL1, OVOL2, PCP2, PCP4, PHYHD1, PI16, PLA2G4F, PLAC9, PLCH2, PLIN5, PPP1R14A, PPP1R36, PRAP1, PRDM16, PROC, PROM2, PRRG2, PRSS22, PRSS50, PTGDS, PTGER1, PTGER3, PTH1R, PVALB, RAB25, RAMP1, RASD1, RASL10A, RASL11B, RBP4, REC8, REG1A, RERGL, RHCG, RIPOR3, RPS4Y1, SACK1F, SCNN1B, SERPINA5, SFRP1, SFTA2, SLC12A1, SLC12A3, SLC13A2, SLC16A11, SLC22A12, SLC22A2, SLC22A7, SLC25A47, SLC26A7, SLC34A3, SLC36A2, SLC44A4, SLC4A1, SLC4A9, SLC5A1, SLC5A12, SLC6A18, SLC6A19, SLC9A3, SMIM24, SOSTDC1, SPMIP6, STAC2, STAP1, SYNC, SYNE4, TACSTD2, TAMALIN, TCF21, TGM1, TM4SF5, TMEM125, TMEM174, TMEM178A, TMEM213, TMEM52B, TMEM61, TMEM82, TMPRSS2, TMPRSS3, TNFSF12-TNFSF13, TNNC1, TNNT2, TNS4, TPSB2, TREH, TRIM50, TRIM54, TRPV6, UMOD, UPB1, UPK1B, UPP2, USP9Y, UTY, VSIG2, VSIG8, WFDC1, XPNPEP2, ZNHIT2

Column: mmc8.xlsx-G4_Positive-Names_of_the_transcripts_with_Gi4_0_01
Caption: Table S8
Genes (912): ABCA12, ABCC2, ABCC3, ABCC4, ABHD2, ACER2, ACLY, ACTR2, ACVR1, ADAM10, ADAM17, ADAM22, ADAM9, ADAMTS15, ADAMTS2, ADAT1, ADGRG6, ADGRL2, AFF2, AFF4, AGAP1, AGO2, AHNAK2, AICDA, AK5, AKAP10, AKR1B10, AKR1C2, ALDH1A1, ALDH1L2, ANAPC1, ANKEF1, ANKRD31, ANKRD44, ANLN, ANO4, ANO6, APC, APOOL, AR, ARFGEF2, ARFGEF3, ARHGAP11A, ARHGAP11B, ARHGAP42, ARL5B, ARMC1, ASAH2B, ASAP1, ASCC3, ASF1B, ASPH, ASPM, ASXL2, ATAD2, ATE1, ATF2, ATF6, ATF7IP, ATP11A, ATP11B, ATP13A3, ATP2A2, ATP7B, AURKA, AVL9, B3GALT5, B4GALT5, BAG4, BARD1, BBX, BCHE, BCO1, BHLHE41, BICC1, BICD1, BLTP3A, BLTP3B, BMAL2, BMP2K, BOD1L1, BRAF, BRCA1, BRCA2, BRIP1, BROX, BRSK2, BRWD3, BTBD19, BTBD8, BTC, BUB1, BUB1B, C3, CA9, CACNA2D1, CALU, CAP2, CARNMT1, CASTOR2, CBX6, CCDC138, CCDC144A, CCDC163, CCDC186, CCNB1, CCNB2, CCNE2, CCNG1, CCNI, CCNT1, CD274, CD70, CD84, CDC14C, CDC25C, CDC45, CDC6, CDCA2, CDCA5, CDCA7, CDCA8, CDH17, CDH2, CDH6, CDK12, CDK8, CDKL1, CDKL5, CDKN3, CDT1, CDYL2, CENPA, CENPE, CENPF, CENPI, CENPK, CEP170, CEP55, CEP85L, CEP97, CERS6, CFAP418, CFAP57, CHD9, CHM, CHML, CHRNA5, CHRNA6, CHRNA7, CIP2A, CKAP2, CKAP2L, CLCN3, CLDN1, CLGN, CLOCK, CLSPN, CLTC, CMTM1, CNNM4, CNOT9, COL27A1, COL8A1, CPD, CPEB1, CRACD, CREB5, CREBRF, CREG2, CRISPLD1, CSNK2A1, CSNK2A3, CSPG5, CSRNP3, CTAGE1, CXADR, CXorf38, CYP24A1, CYP4F11, CYP7B1, DAAM1, DCDC1, DCLK1, DDI2, DDIAS, DDR2, DDX21, DENND1B, DENND2C, DEPDC1, DGKH, DHX33, DIAPH3, DIP2B, DIRAS2, DLGAP5, DNAH3, DNAJB14, DNAJC13, DNAJC22, DNAJC6, DOCK11, DOCK5, DPP8, DPY19L3, DSG2, DTL, E2F1, E2F2, E2F7, E2F8, ECT2, EDA2R, EDIL3, EEA1, EGFR, EIF2AK2, EIF3A, EIF3C, ELK3, ELOVL2, ELOVL5, ENAH, ENTPD5, ENTPD7, EPC1, EPDR1, EPHB1, EPRS1, ERAP1, ERCC6L, ERCC6L2, ERN1, ERO1A, ESCO2, ETV3, EXO1, EXOC6B, EYA3, EYS, F2RL2, FAM110C, FAM111B, FAM114A1, FAM161B, FAM168A, FAM171B, FAM199X, FAM217B, FAM86B2, FAS, FASN, FAT1, FAT3, FBN1, FBN2, FER, FGD6, FHIP1A, FIBCD1, FICD, FIGN, FITM2, FKBP14, FLVCR1, FMN1, FMNL2, FN1, FNDC3B, FNIP2, FOXM1, FRMD3, FRMPD2, FRRS1, FUBP1, FUT9, FZD5, GALNT10, GALNT5, GAN, GAREM1, GAS2L3, GATC, GBE1, GCLM, GCNT3, GCNT4, GDPD1, GINS2, GINS4, GJB5, GLS, GLUD2, GMCL1, GMCL2, GNA11, GNAL, GOLIM4, GPATCH11, GPHRB, GPLD1, GPNMB, GPR176, GPR37, GPR63, GPRIN1, GPRIN3, GREB1L, GRID1, GRIP1, GRM8, GSK3B, GSR, GTF2A1, GTF2H3, GTF2I, GTF3C3, GTF3C4, GTSE1, GULP1, GXYLT2, H2AC11, H2BC15, HABP2, HACD2, HASPIN, HAUS6, HAVCR1, HDX, HEATR1, HECW2, HELB, HFE, HIF1A, HIP1, HIPK3, HJURP, HK2, HKDC1, HMBOX1, HMMR, HOMER1, HOXC13, HRH2, HRK, HSPA13, HSPA4L, HSPA8, IARS1, IDE, IFT56, IGDCC4, IGF2BP3, IGF2R, IKBIP, IKZF3, IL1RAP, IL6R, IL6ST, ILDR2, INCENP, INHBA, INTS2, IPMK, IPO7, IQGAP1, IQGAP3, ITFG1, ITGA1, ITGAV, ITGB3, JADE3, JAK1, JAKMIP3, JPH1, KBTBD4, KBTBD7, KCNB1, KCNQ3, KCNV1, KCTD20, KDM1B, KDM6A, KIAA0319, KIAA1958, KIF11, KIF13A, KIF14, KIF15, KIF18A, KIF18B, KIF20A, KIF20B, KIF27, KIF2A, KIF3C, KIF4A, KIFC1, KIRREL1, KLF7, KLHDC10, KLHL11, KLHL13, KLHL20, KLHL23, KLHL27, KLHL8, KNL1, KPNB1, KRT80, LAMA1, LAMA3, LAMC1, LATS1, LCOR, LDLRAD3, LEPROT, LIMS1, LMBRD2, LMNB1, LMTK2, LNPEP, LNPK, LONP2, LPP, LRCH3, LRP12, LRRC58, LRRK2, LTN1, MAB21L3, MACF1, MAD2L1, MAML2, MAN1A2, MAN2A1, MANEAL, MAP1B, MAP1LC3C, MAP2, MAP3K13, MAP3K2, MAP7D2, MAP7D3, MAPK8, MARS2, MAST4, MBNL3, MBTPS2, MCFD2, MCM10, MCM2, MCM4, MCTP1, MCTS2, MDN1, MED12L, MEGF11, MEGF9, MELK, MET, METTL24, MFHAS1, MGAT5, MIA2, MICAL2, MIGA1, MINDY2, MKI67, MLXIP, MMP14, MMP16, MOB1A, MOSPD2, MPHOSPH9, MPZL3, MR1, MSI2, MTBP, MTCL3, MYBL2, MYC, MYO9A, MYOF, MYSM1, N4BP2, NACC2, NAT16, NBEA, NBEAL1, NBPF10, NBPF15, NBPF9, NCAPD3, NCAPG, NCAPG2, NCAPH, NCKAP1, NCOA2, NCR3LG1, NDC1, NDUFS1, NECTIN3, NEDD4, NEFL, NEFM, NEIL3, NEK2, NEK5, NETO2, NEU3, NF1, NFATC2, NFIC, NHLRC2, NID1, NIPAL2, NKAIN1, NLGN1, NLGN4X, NLN, NOMO2, NOTCH2, NPC1, NQO1, NRG1, NUF2, NUP155, NUSAP1, NXPH4, OAS3, OIP5, ONECUT2, ORC1, ORC6, OSBPL11, OSBPL8, OSMR, P2RX7, P2RY1, PABPC3, PABPC5, PACSIN2, PAFAH1B2, PALM2AKAP2, PANK3, PAQR3, PARD3, PARD3B, PARPBP, PBK, PCDHAC1, PCDHAC2, PCDHB11, PCDHB2, PCDHB8, PCDHGA1, PCDHGA2, PCDHGA5, PCDHGA6, PCDHGB1, PCDHGB2, PCDHGB3, PCDHGB4, PCDHGB5, PCDHGB7, PCDHGC4, PCLAF, PCSK5, PCYT1A, PDE3A, PDP2, PDPR, PDZD8, PGAM4, PGAM5, PGK1, PGM3, PHEX, PHKA1, PHLPP2, PIEZO2, PIK3CA, PIMREG, PITX1, PJA2, PKD1L2, PKMYT1, PKP2, PLA1A, PLBD2, PLCB4, PLEKHM3, PLK4, PLPPR5, PLS1, PLXDC2, PLXNC1, PNMA2, POFUT3, POFUT4, POGLUT2, POLE2, POLQ, POLR1A, POMK, PPARGC1B, PPAT, PPM1L, PPP2R2C, PPP2R5E, PPP4R2, PPTC7, PRC1, PRDM5, PREX2, PRIM1, PRKAR2A, PRKDC, PROS1, PRR11, PRUNE2, PSD3, PTPN11, PTPN14, PTPRG, PTPRH, PTPRK, PUS7L, PXDN, PXK, PYCR1, PYGO1, RAB19, RAB27B, RAB30, RAB3B, RAB9B, RACGAP1, RAD18, RAD50, RAD51, RAD51AP1, RAD54L2, RALGAPA2, RAPGEF6, RASA2, RASEF, RASSF3, RASSF6, RBBP5, RBL1, RBM27, RBM43, RC3H2, RDM1, RECQL, REEP3, REL, REST, RFX3, RGP1, RGPD5, RGS17, RGS20, RHPN2, RIF1, RNF128, RNF168, RNF169, RNF217, ROCK2, ROR1, RP2, RPE, RPGRIP1L, RPS6KA3, RPS6KA6, RRAGC, RRM2, RSF1, RSPRY1, RSRC1, SACS, SAMD15, SAMD4B, SAMD5, SAMD8, SAMHD1, SBNO1, SCG2, SCYL2, SEC23A, SEC23B, SEC23IP, SEC24A, SEC24D, SERINC3, SERINC5, SERPINE2, SERTAD4, SESN3, SESTD1, SETD7, SEZ6L2, SFMBT2, SGO1, SGO2, SGPP2, SH3PXD2B, SH3TC2, SHANK1, SHISA9, SHPRH, SIRPB1, SKIC3, SKP2, SLC16A1, SLC16A6, SLC16A7, SLC17A5, SLC25A24, SLC25A40, SLC25A46, SLC30A1, SLC30A4, SLC30A6, SLC35A3, SLC35F5, SLC35G1, SLC38A1, SLC38A7, SLC39A14, SLC39A6, SLC41A2, SLC4A4, SLC67A2, SLC6A15, SLC7A11, SLC9A7, SLCO4C1, SLFN5, SLK, SLX4IP, SMAD9, SMC2, SMC3, SMG8, SNURF, SNX12, SNX29, SOAT1, SOCS7, SPATA13, SPATA6, SPC24, SPINK13, SPP1, SPTBN1, SPTLC2, SRFBP1, SRXN1, STAG1, STARD4, STAT1, STC2, STEEP1, STIL, STOX2, STRIP2, STRN, STS, STT3B, SULT1C4, SYT14, SYT16, TAF13, TAF1L, TAF2, TAF4B, TAOK1, TBC1D8B, TCAF1, TCN1, TCP11L2, TEAD1, TEX15, TEX9, TGFBRAP1, TGOLN2, TICRR, TLR3, TLR6, TM9SF2, TMED7-TICAM2, TMEFF1, TMEM132B, TMEM144, TMEM182, TMEM200A, TMEM252, TMEM38A, TMPPE, TNFRSF10A, TNFRSF11B, TNFRSF9, TNFSF15, TNFSF9, TNIK, TNPO3, TOP2A, TOPBP1, TOR1AIP2, TPX2, TRIM44, TRIM56, TRIM9, TRIO, TRIP11, TRIP13, TRPA1, TRUB1, TTBK2, TTC17, TTF2, TTK, TUBGCP4, TUSC3, TXLNG, TXNRD1, TYMS, UBE2H, UBXN7, UCHL5, UEVLD, UGCG, UGDH, UGT1A6, UGT8, UHMK1, UHRF1, ULBP3, UNC5A, USP12, USP32, USP49, USP51, UTP20, UTP25, VCAN, VGF, VLDLR, VPS13B, VPS35, WASHC5, WDHD1, WDPCP, WDR31, WDR44, WDR76, WIPF2, WNT9A, WRN, WWTR1, XKR4, XPOT, XRCC2, XRN2, YIPF6, YY2, ZBED3, ZBTB10, ZBTB20, ZBTB26, ZBTB37, ZBTB38, ZC3HAV1L, ZDHHC20, ZDHHC21, ZFHX4, ZFP64, ZFP91, ZKSCAN1, ZKSCAN8, ZMAT3, ZNF121, ZNF28, ZNF281, ZNF354C, ZNF365, ZNF367, ZNF420, ZNF426, ZNF430, ZNF462, ZNF611, ZNF619, ZNF623, ZNF641, ZNF678, ZNF689, ZNF699, ZNF704, ZNF718, ZNF727, ZNF791, ZNF81, ZNF813, ZNF827, ZRANB3, ZXDA
